Paper: PMC5414612
Source: Rummagene, which extracts columns of genes from supplementary tables. Genes are given as human symbols even where the study used another organism, and not in the table's order.

Column: ott-10-2315.nxml--Gene
Caption: ITGAV, APP, COL1A1, MMP9, AURKA, BMP2, ITGB4, CDC20, SDC4, COL1A2, ITGA6, PSMA7, and STAT1 (**Table 2**)  The hub genes that had a degree >22 in PPI networkCDK1PTK2ITGAVAPPCOL1A1MMP9AURKABMP2ITGB4CDC20SDC4COL1A2ITGA6PSMA7STAT1
Genes (15): BMP2, SDC4, CDC20, ITGAV, ITGA6, COL1A2, MMP9, STAT1, AURKA, PSMA7, APP, CDK1, ITGB4, PTK2, COL1A1
